Gene lists read by software from the paper's tables and supplementary files (Rummagene). Names were converted to human gene symbols, whatever the organism studied; row order is not kept.

Genes (53): DOK1 ZMAT1 OIP5 STAT3 NEDD4 BAG5 HSPBP1 NCK1 RIN1 AR MAP3K10 HSPA8 PDGFRB ERBB4 TPD52L1 TRIM25 BICD1 PIK3R3 KIT NEDD4L HRAS GPX1 NCK2 VIRMA JAK1 ERBB2 ABL1 VIM TRIP10 HCK MET ERBB3 CAT PSMA7 SORBS2 BAG1 ABL2 EGFR CRK CUL4A PRRG4 ABI2 GRB2 KRAS CDC37 FBXO38 MDM2 NTRK1 BICD2 MED28 MBP EPHB2 AXL
Column: Table_2.xlsx-S2_5_BioGRID_Table-Unnamed_35
Caption: Click here for additional data file

Genes (420): PIK3R1 LATS2 RACK1 KRAS MED21 FERMT2 SDHD RPS6KB2 MBP IL36RN ANLN EP300 ANKRD39 CSNK2B BAAT NCOA6 KIT LYN KCNB1 EFNA5 ERBB3 FGFR2 ABL1 USP22 KARS1 POLR2C ARF6 RAB2A TMSB10 GAB1 SH3BP2 TOM1L1 BMX BRAF LAMTOR1 PABPC1 CSNK2A1 PTGS2 LAMP3 SOCS1 GSN PTPN21 SMARCA5 TUBA1B FLNA PTK2 IQGAP1 HSPA5 MAVS FYN FZR1 RET MPZL1 PRRG4 SMARCA1 PTGER4 DOK1 TNFAIP3 PTPN1 GALNT12 FCER1A DAB2 GRK2 GAB3 SKAP2 MRPS15 MAPK8IP3 CTNND1 PKD1 HDAC3 SKAP1 EPS8 IFNGR1 MAPRE1 MDM2 TNFRSF1A CSK RIGI IKBKB STUB1 FHL1 CD46 FLT3 LRP1 ATG9A APP YTHDC1 TRAF6 ERRFI1 TRIM50 PXN THRB ELOB KRT10 TLR4 ABCE1 GRB2 HSPA4 NDFIP2 POLR2K WAS INS SRPK2 ISG20 RABIF PTPN2 EVL PRDM2 SHB SPECC1 POLR2B MRPS22 GRB10 RAB9A RPS27 PBK IL10RB FGFR4 LATS1 STAT1 CHEK1 ANXA7 CCNL2 CDKN1B RPLP2 CAD KDR EPOR PLCG1 CTNNB1 MRPS33 STX7 COASY NTRK1 GAB2 DNM2 MUC1 HSPA8 KCND3 CHD4 KIF14 SH3BP1 SRC PDCD6IP MAP2K1 RAB11A MAP2 RGS16 HCN2 XPA FAS CCAR2 AXL KHDRBS1 WASL CREBBP IL1R1 TRPV4 RPS6KB1 NANS CSNK2A3 PRSS8 SH3PXD2A SH2D2A MT-ND2 ASAP2 TP53 SPRR2A CALM1 HSPH1 HNRNPA0 HDLBP HNRNPC NEDD4 TLN1 FBP2 NLRP3 ARHGAP17 MATK GLRX3 HSP90AA1 SH3KBP1 PELP1 HSPA9 GRIN2A FMO5 EDNRA ASAP1 AFAP1L2 TBK1 OTULINL PLSCR1 USP7 RANBP9 RPL10 TRAF3 IKBKG CCDC8 PRUNE2 CLTC HNRNPA1L2 DHX57 MCOLN2 MAPK1 PCBP3 ERBB4 PECAM1 CDC25A ENO3 RHOB ZNF189 CBLL1 PTPRC ARRB2 POLR2G TRAF1 PRDM1 STAT3 PSMB9 SNCA POLR2D CDK1 CDC37 CTTN PAG1 TRPC6 SLC29A1 SORBS1 ALDOB CBLC TUBA4A LOC102724594 NR3C1 CDH1 PLD1 MET FBXO5 PIK3R3 RAC1 ALK TYRO3 PAK2 ERBB2 PHLDA2 SHC1 MAPK3 EGFR FYTTD1 ITGB3 NRAS HNRNPL SLC2A10 PTPN6 PABPC3 SYK KCNA4 AR POLR2L TMEM220 IGF1R POLR2F KCNA5 EPHB2 PGR SLC9A2 LRRC59 ESR1 FSD1 VDAC3 RNF212 MICAL1 ARRB1 POLR2H ENO1 CYP2S1 RPS6KA3 MAPT CEBPG NCSTN PTGER2 TRIM25 PHF19 PTPN11 LARP4 SLC25A6 TNK2 CAV1 SLC25A41 ARHGAP32 LAMP1 ARHGAP1 PROM1 ACTN4 P2RY2 MRPS14 GPX1 PDGFRB POLR2I DOK2 RASGRF1 LAMP2 RXRA MCM7 HADHA PPP2CB CASP8 TLR9 AKT1 HCK CFL1 SLC25A3 DOCK1 LNX1 PRSS57 S100B HSP90AB1 POLR2E RORC ALOXE3 DAG1 CORO7 CCNA1 POLR2A RASEF RASA1 TMPO BCCIP ANKRD33 EPHA4 TUBB ADRB2 CD44 MYLK ATXN2 AQR ADAM15 SYN1 C1QL4 MRPS7 VDR KIFAP3 PDIK1L COX6B1 AIMP1 NR1I3 CHUK PTK2B TPM3 PDE4D TRIP6 DDX4 AKAP12 TNFSF11 STX17 TRIM15 RARA PLD2 PIP5K1C NFKBIA CDCP1 DDR2 CBL PHF1 LHFPL2 HSPA1A PCDHGC3 SRCIN1 CA3 HIF1A DNM1 GP1BA HNRNPK PCBP2 AGAP1 S1PR2 CSF1R HNRNPA1 TPM4 PDE6G EGLN1 FANCC TRIM28 EPHA3 TRIM7 HEMGN BCAR1 CEACAM21 FASLG ADRB3 USP8 SPHK1 CTSV CAV2 CCDC180 PPARGC1B S1PR1 MED28 MAP1LC3B EFNB1 JAK2 POLR2J ACBD7 FGFR1 RAF1 ESR2 GRM1 TAMALIN ACTA1 EFS CRK CRMP1 ITK OSTF1 PABPC4 PTPRA HRAS HOXB5 PRKCZ TMEM185A EMD
Column: Table_2.xlsx-S2_5_BioGRID_Table-Unnamed_42
Caption: Click here for additional data file

Genes (606): FNBP1 SLC25A41 SLC12A4 CDK1 CDCA3 UBA52 DSG1 ADCY3 ADAM15 ITSN1 PTPRC ADD2 KANK2 FCGR2A PIP5K1A CNNM3 DNA2 BTK SLC12A6 PES1 PARD3 PHC3 IPO5 TBC1D8 MICALL1 IGSF3 PHACTR4 DSP PECAM1 RAB11FIP1 LAMP3 GP6 CHERP EFNB1 ITGB1 RPL10 PAG1 TRIO MCL1 EPB41L2 NFYB RPS3A CEP43 MYO1E PKP2 SLC6A15 ELAVL1 DIRAS3 DDX21 EVL ATG7 MACROH2A1 THRAP3 PTPRG DTNA GJD3 ERBB4 PLCB1 PPP1R8 PSD3 PDE4A FAM171A2 DDX55 ABCC1 GPRIN1 PIK3R3 VANGL1 CD99 LCP2 CD19 PRSS57 SLC7A11 SCRIB TSNAX CARMIL1 USP6NL INCENP PRMT1 PHF2 ANLN GAB1 EPHA4 RNF138 TFDP3 CNOT10 PAK4 CEMIP2 ESYT1 FMN2 LMTK2 MTA1 CNP CDKN1B SNX9 LAMTOR1 PRPF8 MINK1 TRAT1 TOX3 FCHO2 ERH ATP7A TNF HOXB5 EPB41L3 PPFIA1 CSNK2A1 SOCS1 SCARB1 CASK PAN2 ERBB3 CEP89 PRRG4 LIMA1 KLC2 SVIL SLC22A16 CPNE8 CYFIP1 BMPR1A DVL2 CSF2RB NIBAN2 PLEKHA5 ABCE1 KIDINS220 CD22 RAB2A SLC12A2 PLEKHH2 FLVCR1 MAPK3 CCDC8 GJB7 FCGR2B PDE8A TNK2 MET HSP90AB1 BLNK STEAP3 SH3BP4 NAP1L1 ZCCHC7 YAP1 RAB35 SLC39A10 RBM11 CASKIN2 CCNL2 HEXIM1 S100B PPP1R9A UPF3B ABI1 SLC6A6 HCLS1 EFR3B HTR2A PRKCB SLC6A8 SNAP29 FAM171B CTNNB1 ARF6 PCDH7 MYO6 CCDC88C B3GAT1 ATG16L1 MYO1D ARGLU1 OSGEP ARL13B TADA2A SH3RF1 ESYT2 SH2D1A ABCC5 LNPEP NR2F6 SPECC1 REXO4 DENND4C RFTN1 PLCG2 PALM2AKAP2 BSG MPP1 ATP2B1 HOXC4 CYP4V2 ZDHHC8 RNF123 RAP1A PDE4D PIK3CG CFAP91 DAB2IP INPP5D FMNL2 CSNK1G3 SH3D19 EPB41L5 JAK2 CDC42EP1 TRIM63 MPP7 TYW1 ROBO2 MYH10 CDCA8 RELL1 FGFR2 ARHGAP19 ATP13A3 CDH23 DZIP1 SACK1B MTMR1 SLAIN1 TFRC CSF1R PTK2 ANK3 EPHB3 SLC30A1 EGFR MUC1 PRKDC CDK16 CAV1 AKAP12 EPHA2 CNOT12 GTPBP3 PEAK1 MAP4K5 RAI14 PTPN14 UTRN LAMP2 SLC7A2 UGP2 BANK1 NR2C2 CTLA4 SMARCA1 DUSP4 RBM34 PLXNA1 KYNU PAK1 CACHD1 YES1 MARCKS SLC39A6 ANKRD54 EXOC3 FLNB CD72 MARVELD2 MARK3 SEMA4C GAB3 CDK2 EPHA3 ROR2 HSP90AA1 FARP1 RAB11FIP5 RACGAP1 UHRF2 ANKRD50 MFAP1 CTNND1 SF3A2 AHCYL1 SRC TUBB4A SHISA2 VAMP2 TNFSF12 SLC3A2 PPP1R13B ERBIN TMX1 PTK2B LSR ATP1A1 DOCK7 PPP1R15A FSD1L CCAR1 KIF14 CSNK2A3 TRIM28 DSC2 YKT6 PTPN6 CDC42BPB SLC20A2 PRAM1 ERGIC1 DYNLT1 ARNT ZNF189 NUMBL UNC119 ADGRL1 CBX6 ZNF577 LTV1 PLD1 NOTCH2 BCAR1 TPP2 LAMP1 PRUNE2 SLC16A1 HBS1L DHX33 SH2D4A NRAS DLG5 KIF26B STK10 CDC42EP4 EPB41 CSF3R TANC1 LARP7 SRRM2 PTK7 TEC ARHGAP39 KHDRBS2 RPS6 SLC38A2 NUMB LRRC1 NF1 DDX18 CDC42BPA TP53 RBM28 ACSL3 DMD SLC29A1 IRS4 STX7 IGF1R DENND2C SPTAN1 ADGRL2 TGDS CD36 CTNNAL1 MED9 APC CCDC88A RAB5C HLA-A DLG1 CTNNA1 DTL CENPV SNAP23 SF3A1 DUOXA1 RPS6KB2 CREBBP DDX23 WDR20 IGF2BP2 PKP4 PLXNB2 CSNK2B FUBP3 SYK LZTS2 NDRG1 EPOR RAB23 ATP2B4 ARAP2 IQGAP1 DDX49 CXADR ROBO1 SCIMP ANK2 TIAM1 COBLL1 NOTCH1 TYK2 CDC37 XPR1 RGS16 KRAS ILDR2 GP1BA ADAM22 TTYH3 OCLN ERO1A DSG2 VPS13A EPHA7 FRS2 FGR EXOSC9 SH3KBP1 RIMS2 MME PIK3R2 SKAP1 KIT PRPF4 CCP110 VANGL2 FLT3 RHOB FARP2 GAB2 NSD2 ANKRD26 RPL5 FERMT2 SNAP47 SLC4A7 NAP1L4 FRMPD4 VIRMA ZNF423 ERBB2 TRIM55 IL1R1 RPL7A NDFIP2 RPS20 MYO1B MARCKSL1 LRRIQ3 HDGFL3 ARF1 ITGA2 OSBPL11 TPTE2 JPH1 MICAL3 SHC1 LMAN1 TBC1D10B CBL HSP90B1 EPB41L4B CDK4 HCK IL1B BRD2 GPRIN3 TRIM25 EFNB2 PLEKHA1 RRP15 MYH9 KIF20A PHIP E2F6 EFTUD2 TMEM51 ABLIM1 FBXO28 ZC3HAV1 PHF8 SLITRK4 EPB41L1 VAMP3 ARHGAP12 STAT3 PHLDB2 LNP1 FASLG KIF23 FAM171A1 SLC12A7 SPESP1 IKBKG ADD1 NTRK1 ARHGAP21 SDK2 KCNB2 KIRREL1 PLEKHA4 JUP DST ADD3 TMEM17 EHBP1 USP14 PLAUR SF3A3 CPT1A AHNAK2 TSR1 PI4KA SLC1A5 SKAP2 COASY RICTOR EMC1 NHSL3 SPTBN2 DCPS MARK2 BAIAP2L1 ANGPT2 AKAP5 WDR6 DOK1 PACS1 PPFIBP1 MAP4K4 EFR3A TOP2B SLC19A1 RASA3 C2CD5 PTPN13 ULK1 NECTIN2 DEPDC1B PLCH1 BASP1 DDX39B UNC5B KIAA1217 IQGAP2 NEDD9 SCAMP1 RASAL2 PALM TFCP2 LLGL1 ADCY9 TMEM185A MPZL1 MCAM CALML3 RPS6KB1 PIK3AP1 FAM135A CD24 NUPR1 TRPV4 AFDN SH2D3C SPTBN1 RNF180 FCAR PLEKHA7 RDX NF2 YEATS4 SLC39A14 NMT1 ZDHHC5 H1-4 KHDRBS1 NOC2L TULP3 SLC7A5 ROCK1 RNASEH2B DTX3 SLC1A3 HRAS LYN ARHGAP32 NISCH STXBP3 HNRNPK CORO1C GP1BB AKT2 BAIAP2 MYBBP1A SHB AR USP31 SLC38A1 PIK3R1 INPPL1 CEP97 SCG3 MACF1 TNIK NKAPL WASF2 UACA CBLC FLOT2 RASSF8
Column: Table_2.xlsx-S2_5_BioGRID_Table-Unnamed_49
Caption: Click here for additional data file

Genes (221): CLMN DMD AXIN1 PRMT3 NAP1L1 STX17 UBE2A ZFP36L2 TJP2 SORBS1 GRB10 RECQL4 PEAK1 PHACTR4 PKP2 TFCP2 RAP1GDS1 DUSP10 SIPA1L3 CIT DTNA USP11 MAPRE1 KIAA1217 ANKRD26 CDK9 APP ENTR1 MCM2 TGFBR1 LMO7 ACTB DLG5 HSPH1 DVL1 EIF4B LIMD1 CETN2 CCDC88A PARD3 SIRT2 BMPR1A PLEKHA6 LAMP1 NDUFAF4 CTNNB1 EFTUD2 AR ARHGAP21 DSG2 IQSEC1 VCP SFRP2 SORBS2 MYO7A BAAT CTNNBIP1 CTSV CDH3 CUL2 VEZT CTTN F2RL1 EPB41L4A CENPF XRCC6 NEK4 PLEKHA7 HSPA5 CCDC8 PLEKHA5 FLOT1 HSD17B10 CA9 WDR76 LRATD2 SPTBN1 HERC2 OBSL1 RHOB PLCH1 TDRD7 APC TCF7L2 UBE2I TNIK CTNNA3 CDH8 GSK3A RINT1 NEBL LRRC49 ARMC8 SLAMF7 CTBP1 EGFR NTRK1 UNK DPPA3 ANK3 DUSP4 DLG1 CDC5L OCLN PDHA1 DNAJC5 UTRN CTDSPL CDC42 MAGED2 CSNK2A1 PSEN1 MTNR1B MACF1 HSD17B3 SAPCD1 KIDINS220 NHSL1 CAV1 CDH1 CGN ANKRD28 AGR2 INSIG1 MARK3 CUL7 SIPA1L1 VCL RAB35 MARCKS STX7 TRIM25 LYN SEC23A FRAT2 MTNR1A CEP350 SIRT7 CTNNA2 CDH2 CCDC85C ILK VIRMA SFRP4 ZNF510 ARAF JCAD CFTR DLD NHERF2 SRCIN1 ECD FBP1 CEP131 FBP2 GSK3B RASSF8 NHS CCDC88C TAX1BP3 XPO7 OBI1 PTPN14 APC2 NUP155 YAP1 KIAA1671 MAP2K1 MAP4K4 CSK JUP FAM110B COPS5 EGLN3 ACTN1 LZTS2 AKT1 ARRB2 PPP1R13B ZGPAT TP53BP2 NANS RYK RHOA KRAS ECT2L MAP2K3 RAD18 SUZ12 FBXW11 OSBP LCK ZNF189 LMBR1L EZR SASH1 PLEKHA4 BTRC BCR CTNNA1 ALDOB CCDC180 KIF14 BRCA1 AFG3L2 ERBIN ITFG1 AFDN ZYX CTNND1 ARHGAP23 MAGI1 PKP4 SCRIB PTPRU CDH5 HRAS TES SMAD1 ARHGAP32 TJP1
Column: Table_2.xlsx-S2_5_BioGRID_Table-Unnamed_56
Caption: Click here for additional data file

Genes (778): PTPRU CBX5 EIF4E FAS SFPQ CBY1 HSPA1B GLIS2 BTRC ATIC BCL6 PSMD4 KCTD1 DDB1 PITX2 UBE2L6 NRAS JADE1 PRKCA ANKRD35 FHL2 CCDC85C USP21 RPS20 CDH1 PPP1R12B USP29 CTBP1 KMT2A ESR1 CTNND1 DARS1 EIF4A3 LMNA MAPK6 NR4A1 RUVBL1 PARP11 CDK2 ATXN2L SKP1 CITED1 ACTL6A PARD3B RPS15A NPM1 LRPPRC DDX1 MAP3K2 ANK2 CFL1 USP18 CYLD EPHA2 LMO7 HERC5 CTNNA1 DAZAP2 HSP90B1 TLE3 ZBTB33 GRIP1 VIRMA MKI67 MYO1C NSD2 PLCH1 TXNL1 CDC37 USP54 ME1 USP2 SIPA1L2 PTPN13 SFN CCNA2 NT5E CUL3 EPB41L5 PNO1 MYH9 CEBPA PTGS2 COPA EIF2S1 VASP VCPIP1 USP20 ZIC3 NEK2 RPS16 FBXO16 PRPF6 ARHGAP5 PRDX5 USO1 BRCC3 RPS4X FARSA USP4 COPS8 UBE2S PPP1R13B COX4I1 NHS SLC25A13 YWHAE LGALS3 PLEKHA7 PKM TADA2A LYN ACTN4 NUP98 TANC2 CAD RAD18 PKP2 SPTAN1 OCLN WDR1 NONO FAM193A SEC24B PKP3 CTBP2 CHUK TFAM NIPSNAP2 SIAH1 UQCRB EIF3J HDAC4 TRRAP MYC EGFR DHX9 GFPT1 SEC24C CFTR PARD3 USP53 RPS14 MAPRE1 TOP2A EEF2 MOV10 FOXO3 APP AFDN MYH14 VDAC2 AHCY SIPA1L1 GSK3A AHR RASSF8 HNRNPA1 RXRA MEN1 NDUFV1 CSNK1A1 SMAD7 CAPZA1 EIF6 CGNL1 P4HA1 FUS PLEKHA4 SRRM2 SRC YOD1 UCHL1 ERLIN1 HERC2 SUV39H1 CHMP4B H3C1 FER SHARPIN RBM39 PXN ATAD3A BAP1 UQCRC1 CDK5R1 UCHL3 HSPA9 USP9X RHOA HNF4A DST PRPF19 YAP1 IMMT FLOT1 ARMC8 PAN2 TFAP2A SMURF1 RPS27A CTNNA2 RNF138 LSM12 CHD4 TLE1 PTPA PTPRZ1 LARS1 SOX2 NUP93 PTPN1 EGLN3 EZH2 ACP1 UBTD1 PYGO2 BCL9 P4HB TGFBR2 ERBIN RAB8B YWHAZ H1-2 ADSL VRK3 SHMT2 CDK6 COX8A LUC7L2 PHB2 BOC MAP2K3 NHSL1 LAD1 CDH9 RPLP2 GAPDH RAE1 CDH7 TMOD3 PA2G4 ILK MAP1LC3B EFTUD2 HSPA1A AASS FBXO45 PECAM1 CORO1B ESR2 NNT HNRNPM USP7 MCM5 USP37 MAGI2 DDX39B PPP1R12A WWP2 KIF20A ACO2 CBL FANCG KAT2B JUP PCBP2 POLR2A STAU1 RPL11 USP17L2 USP33 STUB1 TP53BP2 HDAC1 KIF22 GANAB TRAF6 ECT2 TRIM33 FMR1 DDX3X PIK3CA UHRF2 CBX3 THRAP3 RARS1 HTT EEF1D HMGB1 HECTD1 SYNCRIP TADA3 RPL3 UBE2R2 TRIM63 SERBP1 PKD1 RPS2 OTUB1 HRAS FBXW11 ZMIZ1 KIF14 MPRIP MYO1B HSPH1 CCNA1 FGFR1 MAGI3 MCM7 KHDRBS1 CDC73 POU5F1 TJP1 VEZT LATS2 ATP2A2 EWSR1 PTPRK ATP1A1 SRCIN1 SLAMF7 USP6NL ATF2 CNOT2 SLC25A5 UBE3A GSK3B ARHGAP32 SVIL FBXW2 PLEKHA6 RPL9 ASH2L ANK3 H4C1 TES ARFGEF1 APC VCL XRCC5 LEO1 FANCA PHLDB2 SMARCA5 RPS28 KIAA1671 CDON IGF1R KAT2A SEC13 MIS12 SIRT1 PYGO1 RPL18 SMAD2 SORBS1 MARCKSL1 CREBBP MYBBP1A NHERF2 AURKB PROP1 UBE2N PRKN APC2 TPM1 DDX5 RPL8 ABCE1 HSPA8 CUX1 RPL10 PCNA HNRNPK MCM2 HDAC7 CAPRIN1 NTRK1 FANCE TXN NDUFS4 RBMX SIPA1L3 PSMC3 ATP5F1C TJP2 BMPR1A PARP1 RPL13 LMNB1 TOB1 PARK7 ISG15 RPLP0 MARCKS IQGAP1 CTNNA3 PSEN1 CRYAB API5 TBX3 LIMCH1 GRB10 TRIM37 RPL7A TRIM28 NFKB1 CRYL1 SPECC1L AURKA PSMC5 ABCF3 USP43 OTUD7B CARM1 SORBS2 SET LAMP1 CALM1 YWHAQ UBE2B LIG3 DVL1 RPL28 PPIE CDH5 EMD MATR3 RET RNF8 NLK RUNX2 PRKDC DVL2 HUWE1 GPC1 PLK1 IKBKB HSPE1 XRCC6 CLMN RPL18A LGALS9 PSMC6 SMARCA4 HSP90AB1 SMAD4 MYL12B RNF14 PSMA5 RPS3A UTP14A SLC25A11 LEF1 TAX1BP1 HNRNPA2B1 TCF7L2 CAPZA2 HINT1 KLF5 RUNX1 HSPD1 RTN4 HNF1B COX7B RAB35 DNAJC11 TCP1 KIF3A HSPB1 ACTB FOXM1 ELK1 COPE ARFGEF2 RPS10 DYNC1H1 HSP90AA1 TUBA1A JCAD FHIT TANC1 PSMD7 OTUD1 CASP3 STAT1 CCDC88C MET NPRL2 RANBP2 SEC16A LDHB GID8 CDK9 CALCOCO1 RBM17 AMOT RPA1 AMFR PRC1 PTPRJ CAV1 TCF7L1 CDH2 NUDT5 ADNP FOXB1 CCDC120 ZFYVE9 ZMIZ2 SNRPD1 FAF1 ARVCF PSMB6 SOX1 RPSA PIK3R1 USP15 CAND1 UBR5 HDAC6 JOSD2 PTPN11 TUBB RB1CC1 MYL6 RPS3 CDH6 PTPN14 RPS6 SMAD3 CDH18 OBSL1 FOXO4 HIF1A LRP6 YBX1 PSMD1 BTF3 HMBOX1 DLGAP1 USP36 DNAJC5 IFRD1 POLR1C HNRNPC TLN1 HNRNPU BRD4 OTUB2 ACTG1 TBL1XR1 PTMA NOTCH1 ASXL2 LMBR1L ARNT PPARG NUMA1 TCF7 ANKRD26 CUL4A EP300 AP2M1 PLEKHA5 PRKCG TCF3 CDC27 TNFAIP3 COPS3 RPS27 RPL23A WBP2 SHROOM3 USP10 NHERF1 BRCA1 KRAS UBE2D1 HDLBP CCT2 DCAF4 NR5A1 PTPRF VCP STIP1 PRPF38B AMOTL1 DSC3 SRP9 PCBP1 AKT1 HMGB2 CTNNBIP1 DLG1 PHGDH DTNA ZNF326 MYH10 USP11 LIMD1 GEMIN5 PPP2R1A CCT4 UCHL5 TUBB4B NXF1 UTRN USP13 FLII MSN CHD8 USP30 AUH CBFB KIF5B PTPRA DVL3 MT-CO2 FBXW7 RPL10A MAPK9 G3BP1 NDRG1 PGK1 AJAP1 RUVBL2 CA9 ELAVL1 PPP1CB RAC1 TRIM58 KPNB1 LZTS2 AXIN2 ABL1 TARDBP CD47 ACLY DSG2 BCL9L SNAP23 PDLIM5 PABPC1 ATP5F1B SNRPD2 RNF6 RPS17 CUL1 PML CREB1 PDIA3 RPL35A SCRIB RNPS1 TRIM55 ITFG1 SP1 TRIM25 KLC2 FYN RPA2 TCF4 PKP4 MPDZ MKRN2 ARF1 RPL4 IRF2BPL DDX17 CACYBP HDAC2 ARHGAP21 TBL1X MED9 LRP5 DLG5 KIAA1217 NUDC BCL3 RPL12 RAB11A EGR1 MAGOHB RACK1 ATP5F1A SLC25A1 SOCS2 CDH8 CDH10 SPECC1 MAGI1 CYFIP1 NUCLEOLIN SATB1 FERMT2 NUP214 CCDC88A UACA KIF23 FKBP4 RPS24 SND1 RNF220 LRRFIP1 CIT AMER1 JOSD1 SOCS1 CDH11 FANCC KMT2D OXA1L IDH3B PIN1 SOX6 STRN3 RALY TMPO ERBB2 PDCD6IP SLC25A3 UNK RPL30 AR PABPC4 MYO5B HSPA5 POLDIP3 SSRP1 DIMT1 GJA1 LACTB CCNE1 ABCF2 CPSF7 FANCF BCL2L1 RNF4 RBBP5 EZR CCDC8 EP400 XPO1 TRAF4 SAPCD1 SUCLG1 TAX1BP3 PTN EPAS1 IMPDH2 RPS8 MYO7A RPL23 AXIN1 RYK LRRFIP2 MUC1 DAD1 RPL31 DKK1 CEP128 ILF3 RPS11 USP49 MAPK8 RPS5 COPS5 PTEN APOE TPM3 DUX4 CDH3 NSFL1C CLTA MTHFD1
Column: Table_2.xlsx-S2_5_BioGRID_Table-Unnamed_63
Caption: Click here for additional data file

Genes (31): SMAD3 CUL2 HERC1 KLHL13 FBXW7 CUL4B EP300 CUL1 NR5A1 KLHL3 ZBTB7A CUL4A UBE2I BTRC ELF3 KEAP1 ATP6V1H MED12 CUL3 KLHL1 CREB3L4 VIRMA GSK3B MAF SMAD2 HSPA1A BRD4 RUNX2 SOX9 CUL5 SCX
Column: Table_2.xlsx-S2_5_BioGRID_Table-Unnamed_70
Caption: Click here for additional data file

Genes (119): RPS6KA2 LMAN1 PTPN3 RAB5C DERL1 CXADR RAB4A CAV1 BRD2 NTRK1 SEC61B JPH4 RHBDF2 PRKACA STX4 EPB41L4A RHBDD1 RNF183 B3GAT1 GJD3 RAB9A LAMP2 MARCKS IL7R POPDC2 PTPN1 SQSTM1 HSD3B7 ATP2A1 RAB35 RET ZNRF4 PANX1 MANSC1 DNAJC5 TNFRSF1A HSPA8 ARGLU1 KCNS3 ARF6 DVL2 LAMTOR1 LYN LAMP3 TMPO LRRC59 SLC39A8 SEC62 STX6 ZFPL1 FLOT1 SV2C BRD3 TEX264 TMEM17 KRAS CTLA4 VANGL1 RPN2 RHOB TMT1A KCNA5 ARFRP1 DNAJC25 HFE CD44 PTGER3 HSD17B11 RNF41 DIRAS3 TMEM216 OTULINL NRAS SPINT2 AFDN ERGIC2 EPB41L1 RMDN3 PRSS57 DVL1 RAB2A PNN SPRY2 LUC7L SSR1 SYNJ2BP FMR1 ELOVL5 SAP18 LAMP1 MAPK8 GJA1 SDC2 TNFSF18 FGF8 CD79B EZR EBAG9 ST7 RAB5A AP1M1 DNAJC1 RPN1 RPL22 DNAJC5B ANKRD36B RAB11A STX7 TMED7 SEC63 TMEM9B IL20RA NT5E PARD3 OCLN DVL3 EMD GPR156 CDH5
Column: Table_2.xlsx-S2_5_BioGRID_Table-Unnamed_77
Caption: Click here for additional data file

Genes (70): PRKN UBC ADCY5 HAUS5 GIT1 GDE1 MTUS2 WDR74 PTPN13 DUSP21 TUBB2B PRKCSH HSPA8 EIF3E BBS10 COMT LRFN1 IER3IP1 METTL18 STRIP1 ARFGAP1 KBTBD7 IBTK DDB1 REEP5 GNAI3 PRKG1 GNA15 XRCC6 LIG1 VPS29 COPB2 SERPINA10 ZNF579 METAP2 CLTA STXBP4 NIPSNAP1 DYNLL1 FBXO44 ZBTB48 KLK8 RAP1B LOC102724334 ADRB2 GNAQ ZYX MIPOL1 MON1A FZD5 CIAO1 STK26 TAF2 CEP126 RIN3 NINL EGFR TSPAN15 CUL4B PRKCG EIF3L RABAC1 RAB2A DDR1 CRMP1 CHD3 PRKCA PRKCB GNAS CTSB
Column: Table_2.xlsx-S2_5_BioGRID_Table-Unnamed_84
Caption: Click here for additional data file

Genes (222): ANKRD39 PRPF19 CLEC12A SIGLEC5 EGFR TRMT2B PTPN6 CDH5 TXNIP CBL MET SKIC8 PLCG2 AR LDLR TREML1 STAT5B GAREM2 SRC STAT5A SHC4 RTF1 STAU1 DNM2 KCNJ5 MAP3K5 PIH1D1 NTRK1 ILK COASY ROS1 LRPPRC BTLA POU2AF1 SRSF10 RPIA PDGFRA MTPN CCT8 FGFR1 TSC2 LMTK1 NOX4 PTK2 CAV1 COP1 FCRL3 PRLR GHR FGFR2 LMO4 INPP5D PIK3R2 VCAM1 HSPD1 KIT GAB2 CRK JAK1 CTR9 BCAR1 DCAF7 PLEKHA4 SIT1 MAP2K1 SIRPA EPHA1 GOLGA2 CD84 PIK3CA IL6ST IRS2 USP47 LRP1 FRS2 PDCD1 PPIF CD33 PSMB4 GSK3B FGB LY9 SYNCRIP STAT1 TCEAL1 STIP1 SIGLEC7 IL4R HSP90B1 NEB OXCT1 MAPT VCP CDC73 SNRNP27 SERF2 FSD1 DMRTC1 PSMC6 SLC38A1 HDAC6 NOSIP GAB1 CSF2RB VIRMA EFHD2 SIGLEC11 LNX1 FLT1 LAIR1 LEO1 PSMB1 LGALS3 PDGFRB HSPA5 GRB2 SOCS3 SOS1 CCT4 ORMDL3 E2F1 KDR GMNN IGF1R CTDSP1 ERBB3 CBLB TRAF6 EPOR CSF3R GTF2E2 KCTD10 SLAMF1 NSUN5 PIK3CG PVR PNCK PTK2B RANGRF TLK1 STAT3 PILRA EPHA2 AKT1 SOCS1 AHCYL1 SHC1 BEX1 BRD4 CD244 CCT6B BEX2 LRRK1 GTF2A2 CYP1A1 ANXA2 IRS1 TMEM220 TRIM32 HNRNPH1 CRKL CEACAM1 FBXW7 MAPK14 PTPN11 RIGI INSR LGALS9 JAK2 CCT5 PSMA4 SLAMF6 SLN CXCR4 PAF1 LUM TRIM25 PSMC3 FLT3 PTK7 PECAM1 CALR ERBB4 RACK1 PIK3R1 SIGLEC9 PSMD12 GAB3 TEK ROR2 CTNNB1 SERPINF1 THEMIS PSMA6 FCGR2B STAMBP FCGR2A CD274 OVCA2 FGFR4 GPX7 HSPA9 MED21 FASN FYN MPZL1 EFTUD2 ELAVL1 CHRAC1 CCT7 TAMALIN NXT2 GBF1 ERBB2 TYK2 GARIN5A PRNP LEPR IQCB1 SELE NEDD9 BLZF1
Column: Table_2.xlsx-S2_5_BioGRID_Table-Unnamed_98
Caption: Click here for additional data file

Genes (29): SSBP4 KIF11 SSBP2 ISL2 SMG7 ORC6 EPPK1 LMO4 WWOX SOX2 CTNNB1 EWSR1 HSPA1B DDB1 NR3C1 VIRMA SSBP3 BCL9L HSPA8 ALG13 PYGO1 ISL1 LDB1 LHX4 PYGO2 PLEC TRIM25 USP9X ELAVL1
Column: Table_2.xlsx-S2_5_BioGRID_Table-Unnamed_112
Caption: Click here for additional data file

Genes (304): PRKCD KIF14 HSPA8 GRAP2 TUBA4B CSF2RB CCT6A KRT2 MET IPO7 EFTUD2 USP9X SPTBN1 WWP2 IL6ST NUDT21 STXBP1 PSTPIP2 SEC16A CHMP4B GRB7 SHC2 HNRNPC JAK2 PEAK1 PLEKHA4 EZR INPPL1 SFN TUBB4B RMDN1 HNRNPH1 HAX1 KRT13 DDB1 VARS1 TUBAL3 CS FLT1 BCR ZAP70 MOV10 KDM1A MYH9 PRMT5 SMAD4 MTMR14 CORO2B PLIN3 PPP2R2D EGF EEF2 ANKS1A PIK3R1 KDR MYH14 AP2A2 FASTKD4 MAPK1 ZBTB7A DUSP23 PDGFRB CRK KRT14 KRT1 USP9Y AR GRN PIK3C2B LGALS3BP RB1 PAICS ITGB4 PRKRA RPS19 ILK OSGEP AP2M1 KRT16 SRC GHR PXN DOK2 CEACAM1 SHC1 ANP32B PPP1R9B CDC5L HSPA1L KRT9 HSPA1B HSP90AA1 TEK IPO4 PROCR CBL GAB2 RUVBL1 OXT SUV39H2 MYH11 MRPL44 SHCBP1 CD247 ITGB1 SOS1 KRT77 TRIM15 CD81 IARS1 TUBB6 TIMM50 DNM2 AMD1 S100A9 S100A8 HGF VAV3 PLSCR1 FGFR1 EPOR CCT2 TEC STAT5A SPTA1 MST1R APP FASN TUBA1A KRT3 HIF1A CAD RAB3GAP2 MAPK6 YWHAG PLCG2 PTPN12 CD3D PTPN11 GRB2 PPP1R8 CORO1C PIH1D1 CDH5 DAG1 KIT IL2RG CD3E RET PTK2 KRT4 MAPKAPK2 NGFR AAR2 CAPNS1 SOS2 PRSS3 NCAPD2 TUBB3 FLT4 ACTG1 JUP ITGAV GAREM1 AIFM1 HSPB1 SSBP1 EGFR FCGR2B ANKS1B CDC25C PPP2R2A PRKDC SLC25A11 DDR1 HSPA1A USP15 MAP1LC3A KIF20A RASAL2 TUBB2B CD3G PYCR2 FCGR3A ATAD3B IL2RB HSP90AB1 PLS3 GEMIN7 HSPA9 SIRPA CRKL HSPA4 CBLB ACTN4 KRAS CSF3R KRT6A CEP170 TUBA1C MYH10 CSF1R ALK HSPA5 CLIC4 LCP2 PAG1 GFAP ANXA2 ACTB HSPA6 TUBA8 PLCG1 RIN3 ESR1 TMED1 YES1 DNAJA2 EPS8 SH2B2 KRT5 PIK3R2 MYO1C DDX5 ERBB2 ERBB3 ERRFI1 BUB1 S100A7 AP2B1 INPP5D NTRK2 XPO1 ARHGAP32 RFFL IGF1R UBASH3B PRDX1 PSPH ITGB3 DDR2 USP11 TUBA1B BRCC3 AP2A1 GRPEL1 DOK1 NXF1 GBF1 ELP1 CLTC NTRK3 IQGAP1 ACLY SIRAL1 PRKAA1 FBXW7 HDAC4 IL4R S100A6 ARHGEF5 AKAP12 RAPGEF1 ACTA1 SOCS5 SPTAN1 HNRNPU KRT10 DNAJA1 CALCOCO2 RUVBL2 CD22 ACOT9 PTPN2 ABL1 ERBB4 HNRNPA2B1 FGFR2 TUBB SCLT1 NTRK1 LRRK1 LTK INSR ACACA GAB1 EPHA2 STAT5B CBLC AP1B1 CALD1 YWHAE LYN MYO1D HMOX2 HSPH1 ARAP1 GH1 CSK USP7 LRP1 AP2S1 KRT17 MAT1A
Column: Table_2.xlsx-S2_5_BioGRID_Table-Unnamed_119
Caption: Click here for additional data file

Genes (31): SOX9 SRC GSK3B PIK3CA GRB2 APC DDR1 ABL1 EREG CTNNB1 CDH1 BRAF KRAS TGFA GAB1 EGF VANGL2 ERBB2 BCR CTNNA1 PTPN11 SOX2 AKT1 SHC1 SOS1 IRS1 ERBB3 EGFR LYN DVL2 AXIN1
Column: Table_2.xlsx-S2_7_STRING_database-STRING_database_Protein_-_Protein_Interactions; Table_2.xlsx-S2_7_STRING_database-Unnamed_1
Caption: Click here for additional data file

Paper: PMC9158132 (part 2 of 2)
